Paper: PMC5867018
Gene lists read by software from the paper's tables and supplementary files (Rummagene). Names were converted to human gene symbols, whatever the organism studied; row order is not kept.

Column: CTS-11-208.nxml--Unnamed_0
Caption: at power (1–ß) of 0.80 and α of 0.05, with a shared SD of 0.0**2**  Wound healing gene expressionGeneExtracellular matrix components (P < 0.005)COL1A1COL1A2COL3A1COL4A3COL5A2COL5A3COL14A1DCNEDN1VTNRemodeling enzymes (P < 0.004)CTSKF13A1F3MMP1MMP2MMP3MMP7MMP9PLATPLAUPLAURSERPINE1Cellular adhesion (P < 0.004)CDH1ITGA2ITG3ITGA4ITGA5ITGA6ITGAVITGB1ITGB3ITGB5ITGB6TNCCytoskeleton (P < 0.013)ACTA2ACTC1RAC3TAGLNInflammatory cytokines, chemokines, and signaling (P < 0.003)CCL2CD40LGCOX1COX2CSF2CSF3CXCL11CXCL12CXCL2EPHB2IFNGIL10IL1AIL1B1IL4IL6STMIFMYLKSTAT3TNFGrowth factors and signaling (P < 0.004)AKT1ANGPT1CTGFEGFEGFRFGF2FGF7FGF10HBEGFIGF1METPTENVEGFATGF‐β signaling (P < 0.008)SMAD3TGFATGF‐β1TGF‐β2TGF‐β3TGF‐βR3Wnt signaling (P < 0.017)CTNNB1WISP1WNT5A
Genes (74): RAC3, MT-CO2, ITGB5, COL5A3, MMP9, COL1A2, COL5A2, MET, COL4A3, MYLK, IFNG, ACTA2, EGF, ITGA2, MMP1, FGF7, TNC, MMP2, MT-CO1, COL3A1, DCN, TGFA, CTNNB1, CSF2, PLAT, EDN1, AKT1, CSF3, ITGAV, ANGPT1, EGFR, WNT5A, VTN, IL6ST, ITGA6, CXCL11, F3, PLAU, EPHB2, IL4, ITGA4, ACTC1, PTEN, ITGB1, CD40LG, VEGFA, ITGB6, SMAD3, TAGLN, CDH1, CXCL2, HBEGF, FGF10, SERPINE1, IL1A, CCN2, MMP3, PLAUR, TNF, CCL2, ITGA5, IL10, CCN4, F13A1, MIF, IGF1, CXCL12, MMP7, COL1A1, COL14A1, ITGB3, CTSK, FGF2, STAT3
